Paper: PMC10130150
Gene lists read by software from the paper's tables and supplementary files (Rummagene). Names were converted to human gene symbols, whatever the organism studied; row order is not kept.

Column: 41467_2023_38002_MOESM6_ESM.xlsx-Sheet1-Gene_Symbol
Caption: EC upregulates non-arterial EC markers19. The EC MECOM locus is marked with a broad H**3**  Supplementary data 3
Genes (71): GATAD2A, FOSL2, ETS1, BCL6B, FOXN3, TCF7L2, BNC2, HMG20A, CAMTA1, NPAS2, ELK3, NCOR2, TEAD1, KLF7, KDM6B, HIVEP2, HOXA1, ARID5B, GATA6, NFIA, NFIC, NFE2L3, NFIB, CHD9, SMARCA2, HOXA7, HOXA11, HIVEP3, HOXB6, TCF4, KLF12, FLI1, EPAS1, ARID1B, NR2F2, ZNF618, HOXA5, ZBTB16, ZNF438, MIDEAS, HOXA2, SMAD3, FOXK1, FOXP1, RUNX1, MECOM, FOXO1, RFX2, GATA2, HMGA2, ZNF521, ZFPM2, HOXB4, ETV6, HOXB3, NFATC1, ATF7, SMAD7, ZFHX3, APP, ATXN1, ANKRD1, RARA, CHD2, NFIX, ZBTB38, TAL1, ARID1A, MEF2C, HOXB7, GATA3

Column: 41467_2023_38002_MOESM9_ESM.xlsx-Figure_S4-Unnamed_36
Genes (5): KDR, EFNB2, CDH5, DLL4, MECOM

Column: 41467_2023_38002_MOESM9_ESM.xlsx-Figure_s5-Figure_S5_b-f
Genes (6): UPF1, POU5F1, NANOG, ZFP42, SOX2, TERT

Column: 41467_2023_38002_MOESM5_ESM.xlsx-1_206_EC_identity_genes-Gene_ID; 41467_2023_38002_MOESM5_ESM.xlsx-3_EC_identity_gene_expression-geneID
Caption: super active domains and cell identity genes in ECs, we defined a set of **2**  Supplementary data 2
Genes (206): STARD13, PDCD4, RICTOR, GJA4, VCAM1, ERN1, PGF, MMP14, CDH13, ENG, SULF2, SELP, ITGB3, SP100, CAV2, PROX2, GATA6, HEG1, RAP1A, CUL7, MYOF, IL6, PLEKHG5, GAS6, CORO1B, HDAC7, HEY1, C5, ICAM1, NRG1, CD40, RHOB, CLDN5, NRP1, EDF1, NOTCH1, TIE1, KDR, MYO1C, TNFAIP3, RAB1B, FOXP1, VASH1, SASH1, CYFIP1, TGFBR3, ZEB1, MSN, ATOH8, S1PR1, PTEN, HHEX, TJP2, MYH9, SOX17, BMPR2, NRARP, ESM1, STAT1, PDE4D, EFNB2, NOS3, LOXL2, PLOD3, MAP3K5, CD63, TGFBR2, BCAR1, FLT4, CAV1, PTPN1, CALR, DLL4, EGFL7, PPP1R16B, ADD1, PAK2, TMSB4X, S100A2, LGALS8, AKR1C3, MESP1, AMOTL1, ANXA3, SULF1, JMJD6, CTNNB1, RAPGEF3, ITGAV, SHC2, EGR3, ISL1, PIK3CA, IKBKB, ROCK2, NOTCH4, EDN1, EFNA1, RASIP1, RDX, TNFRSF1A, SHB, PLXND1, NR2F2, HMOX1, RHOA, MMRN2, PRCP, CRK, SOX18, ITGA4, STAT5A, PDGFB, FGF16, NEDD4, EPHB4, BMP2, TMEM204, PDCD6, SLIT2, MAPK11, SCARB1, COL13A1, ANGPT2, GPX1, VEGFC, ABI1, SPARC, PRKD1, IL6ST, ITGB1, TIPARP, GATA3, PTPRM, GSTM3, HOXA9, JUN, BTG1, ITGA5, RAPGEF2, SELPLG, S1PR3, CDC42, RASA1, PXN, MAPKAPK2, ETS1, TAL1, ACVRL1, CIB1, DOCK1, PTGS2, ANO6, MET, GJA5, ANGPT1, MAPK12, NCK1, TRPV4, PDE2A, JUNB, NIBAN2, EPHA2, FZD4, TEK, FER, ECE1, GIPC1, KLF4, CDH5, AXL, GCNT1, MAPK14, ECM1, CCL2, PARVA, MCAM, SLC40A1, ZFPM2, PLXNB3, MEOX2, WASF2, FAP, ECSCR, BMP4, FOXC1, PROX1, NFE2L2, PIK3R1, SRPX2, ITGB1BP1, ALDH1A2, P2RX4, RAP1B, AKT1, CCM2, ACTG1, RAPGEF1, RAC1, NRP2, KDM6B, RAMP2, HSPB1, VEGFB, ANGPTL4, CD34
